Source: Rummagene, which extracts columns of genes from supplementary tables. Genes are given as human symbols even where the study used another organism, and not in the table's order.

Genes (283): CHD9NB, KIF25, ZG16B, GMPR, ROR1, CILP2, TMEM229B, CILK1, PLCB2, NFIA, ISM2, PPFIBP2, RAMP1, EEPD1, LOC102723996, IFITM1, SLC5A1, EN2, ICOSLG, SLC5A9, BTN1A1, SLC4A8, HES7, NRROS, ISX, IKZF3, ZNF771, SLC6A6, KLK4, TERT, SLC9B2, PTGES3L, OTULINL, FKBP11, SLC16A10, SLC39A8, MTHFD2, DGCR6, FAM216A, USP13, SLC43A1, TRIM71, ODC1, NEUROG2, FAM171B, NAT10, CDT1, ACCS, DHRS13, CLDN2, GSDMB, DMD, PMFBP1, SLC29A1, ARSL, FSD1L, TENT5C, SEMA6A, HLA-B, SERPINI1, OPRD1, DLL1, LY6E, PPARGC1B, ACSS1, BRME1, SLC12A2, FAM53A, DYRK3, OSCAR, SCML2, MT1G, TMEM255B, FOXD1, IL27RA, SIAE, UBE2L6, PGF, TMPRSS3, IL12RB2, EPOP, CLDND2, COBLL1, SUSD3, AIFM3, MYB, SLC38A3, PROM1, LRRN4, KBTBD6, GCAT, DHODH, RUMY1, MYCL, PSMG1, TMEM171, GPR155, UGT1A1, CD40, FUT1, TEAD4, NGFR, NEK5, RETNLB, DOC2A, HK2, PSMB9, CD320, FKBP5, MMACHC, GCNT1, CD74, RAB3IL1, ST3GAL3, RUBCNL, RAB3A, GSDMA, SRM, ARRB2, TGFB3, ANXA13, ISM1, TMEM52, IFITM3, CCNO, TFR2, SCLY, RGS16, MLXIPL, SLC27A5, SPINK5, APOLD1, PDZK1, SCIN, NR6A1, MUC5B, TGFBR3, ANXA6, SOWAHD, CA12, CFTR, ERVMER34-1, CNKSR3, ZNF169, CD83, HNF4G, SLC16A1, DDN, NXPH3, FRY, AGMO, ZNF511, WNK2, ELFN1, SGSH, NLE1, COQ8A, PLEKHB1, ASIC1, PLEKHF1, TAF4B, MGAM2, DCHS1, ZBED3, EPHB3, POLG2, FRMD1, ADCY3, LRP4, HEY2, LYAR, CDHR1, SMOC2, C1orf21, PCBP3, TMEM131L, PRPS1, TOP1MT, CABP1, IRS2, NOX1, SLC1A4, LGR5, HS6ST1, CYP2J2, NCOA7, ICAM5, DEPTOR, FBL, BAG2, ITPR2, OR51E1, KCNJ2, OLFM4, C2CD4B, FGFBP3, ELAPOR1, MLEC, SLC5A2, MCMDC2, UCK2, FREM1, MBLAC2, ID1, CLDN16, AKR7A3, SACS, CDCA7, PCK1, FABP1, PAPSS2, PCSK5, VWA2, NFE2, STC2, ZNF519, MT3, MYC, NPTX2, PKDCC, NPM3, NAAA, AGMAT, PSMG4, ATP5MC1, JADE1, MYLK, PLTP, LOXL3, SPINK4, ACTR3B, SCNN1B, GINS2, BBS5, DRD2, CTSC, ETS2, TRABD2A, RRP1, PLXNC1, LRIG1, ANKLE1, MX1, IKBIP, FAIM2, CPVL, LSM6, SLC25A33, ALDH1B1, HPDL, RGMB, OSR1, DNAH6, RILPL2, PRSS2, GLS2, CYP1A1, TFAP4, ZBTB12, TBC1D30, DDC, BTN3A2, GPRIN3, POLR3K, AQP5, HMGN5, PCDH19, PIWIL1, MIS18A, BCL2L14, STARD9, C2orf72, CD19, WDR4, DLL4, TINAG, B4GAT1, CDCA7L, FAM131B, UNC93A, C2CD4A, STK32C, SLC2A4
Column: can-22-1247_supplementary_table_s3_suppst3.xlsx-Supplementary_Table_S3-Unnamed_0
Caption: Upregulated genes in SMAD4 mutant tumor organoid lines and DepMAP Project dependency scores  Click here for additional data file

Genes (279): LSM6, OPRD1, SEMA6A, ICAM5, PPARGC1B, GLS2, LRIG1, TEAD4, SMOC2, SLC43A1, SLC12A2, PMFBP1, SACS, NXPH3, RETNLB, SCML2, LRRN4, RUBCNL, COBLL1, ICOSLG, FAM131B, MBLAC2, CDT1, CDCA7, NPM3, MLXIPL, SLC27A5, ITPR2, SCNN1B, ZBTB12, IKZF3, PRPS1, PPFIBP2, SLC25A33, RILPL2, LOXL3, SGSH, IFITM3, HEY2, C1orf21, NAT10, CA12, SLC6A6, SPINK5, EN2, CPVL, NCOA7, BTN3A2, PLXNC1, PSMG4, HLA-B, MLEC, EPHB3, UBE2L6, GMPR, ERVMER34-1, SUSD3, TMPRSS3, WDR4, ANXA6, UCK2, ACCS, DHODH, KLK4, MX1, ANKLE1, TINAG, RAB3A, CLDN16, CD40, JADE1, DEPTOR, SLC5A2, FOXD1, CDCA7L, FUT1, IL12RB2, RAMP1, MYB, TBC1D30, ODC1, PLCB2, PIWIL1, ZNF771, FKBP11, CNKSR3, C2CD4A, FGFBP3, CLDND2, CABP1, GCAT, DNAH6, ACSS1, PCBP3, NPTX2, NFIA, FAM216A, POLR3K, CYP2J2, APOLD1, HMGN5, PAPSS2, CYP1A1, PDZK1, DLL1, MYC, CCNO, ISM2, BAG2, FAM171B, HS6ST1, SRM, C2orf72, CILP2, BTN1A1, CLDN2, EEPD1, TGFB3, OLFM4, AGMO, TMEM131L, ELFN1, ACTR3B, FSD1L, ETS2, DRD2, CD83, NR6A1, DYRK3, COQ8A, C2CD4B, ARRB2, FABP1, FRY, STC2, FKBP5, NAAA, CD320, KBTBD6, DDC, HNF4G, RGMB, RUMY1, GSDMB, ELAPOR1, HK2, STARD9, PLEKHB1, SLC38A3, MT1G, BRME1, MT3, TENT5C, NLE1, KIF25, MMACHC, IFITM1, ARSL, TMEM229B, IKBIP, MYCL, WNK2, SLC16A1, RRP1, TAF4B, NEUROG2, IL27RA, PSMG1, TMEM255B, IRS2, CFTR, DOC2A, USP13, LY6E, AQP5, SOWAHD, DLL4, PLTP, TOP1MT, ROR1, KCNJ2, POLG2, SCLY, BCL2L14, PLEKHF1, CDHR1, MUC5B, ASIC1, UGT1A1, SLC4A8, TRIM71, DGCR6, PRSS2, DCHS1, RGS16, ST3GAL3, TERT, ZNF169, MYLK, STK32C, NOX1, ADCY3, MGAM2, ZNF511, PSMB9, SLC16A10, GSDMA, NRROS, OSCAR, UNC93A, SLC9B2, DDN, CILK1, ATP5MC1, HES7, PKDCC, FBL, ZG16B, SIAE, SLC5A9, FRMD1, SLC5A1, TMEM52, PGF, TFR2, SLC1A4, AKR7A3, NFE2, GPRIN3, OR51E1, SLC39A8, MIS18A, PROM1, SLC2A4, AGMAT, MTHFD2, NGFR, SPINK4, FAIM2, PTGES3L, TRABD2A, TMEM171, ANXA13, GCNT1, GPR155, ISX, SCIN, LGR5, PCSK5, DMD, ISM1, SLC29A1, MCMDC2, FREM1, CD19, CTSC, ALDH1B1, OSR1, RAB3IL1, TGFBR3, LRP4, AIFM3, BBS5, SERPINI1, FAM53A, EPOP, ZNF519, TFAP4, LYAR, PCK1, VWA2, OTULINL, HPDL, ZBED3, B4GAT1, DHRS13, NEK5, PCDH19, CD74
Column: can-22-1247_supplementary_table_s3_suppst3.xlsx-Supplementary_Table_S3-Unnamed_1
Caption: Upregulated genes in SMAD4 mutant tumor organoid lines and DepMAP Project dependency scores  Click here for additional data file

Genes (9): SMOC2, LGR5, PPIA, ACTB, NPM1, NLE1, GAPDH, DKC1, PMEPA1
Column: can-22-1247_supplementary_data_suppsm.docx-1-qPCR
Caption: Supplementary Materials Oligonucleotides, qRT-PCR primer pairs, and Taqman probe assays used in this study  Click here for additional data file

Paper: PMC9755967
